Source: Rummagene, which extracts columns of genes from supplementary tables. Genes are given as human symbols even where the study used another organism, and not in the table's order.

Genes (47): ABHD11, ALOX15B, APPL1, BIRC6, BRCA2, CALCOCO1, CCDC18, CFAP47, CHRNA1, CLXN, COBLL1, EXO1, EXOC4, FBH1, FBXL8, FIGN, GALNT17, GPR146, HOXB1, HSD17B1, INO80D, ITIH1, LAMC1, MDN1, MESP1, MYB, NBAS, NISCH, NUB1, P3H4, PDHB, PHC3, PIEZO2, PTGER4, SIMC1, SLC14A2, SLC37A1, SPHKAP, SSH2, TBXA2R, TP53, TPP2, TRANK1, TRPM1, VLDLR, WNT8B, ZNF496
Column: Table1.xlsx-ctDNA_detection-gene

Paper: PMC12890679
